Gene lists read by software from the paper's tables and supplementary files (Rummagene). Names were converted to human gene symbols, whatever the organism studied; row order is not kept.

Genes (6): SREBF1 TTLL7 DIP2C SATB1 ELN TECR
Column: fgene-11-605767.nxml--Gene
Caption: analysis, including ELN, SREBF1, DSC2, TTLL7, DIP2C, SATB1, hsa-miR-20a-5p, and hsa-miR-29c-3p (Figure 4C and **Table 1**)  Multivariate Cox proportional hazards regression model including the key members of the ceRNA network for overall survival in patients with BLCAELNSREBF1SC2TTLL7DIP2CSATB1hsa-miR-20a-5phsa-miR-29c-3p

Paper: PMC7775311
